Paper: PMC3772100
Source: Rummagene, which extracts columns of genes from supplementary tables. Genes are given as human symbols even where the study used another organism, and not in the table's order.

Column: jkst-2-e23930.nxml--Deleted_genes
Genes (8): JAK1, JAK2, JAK3, STAT1, STAT2, STAT3, STAT4, STAT6
